Paper: PMC10297903
Gene lists read by software from the paper's tables and supplementary files (Rummagene). Names were converted to human gene symbols, whatever the organism studied; row order is not kept.

Column: ijms-24-09984.pdf-1-Unnamed_0
Genes (37): IGF1, ADAM28, SOCS3, BIRC5, COL1A1, SUSD2, ARRB1, TP53BP2, CD274, CDK8, CERK, E2F2, PIAS3, LAMTOR5, ZNF132, CMTM7, SOX11, FASN, FOXM1, FOXO6, STARD13, NDRG2, TSPOAP1, MCM5, PPP2CA, RAB2A, TNIP2, PTEN, HIPK3, SOX12, NANOS1, TP53, AQP1, KIF2C, SOX2, ATM, TJP1
